Gene lists read by software from the paper's tables and supplementary files (Rummagene). Names were converted to human gene symbols, whatever the organism studied; row order is not kept.

Genes (11): PABPC4 PPA1 SRSF4 GAPDH PRDX2 EEF1A1 PGK1 AHCY ADH1B RBM23 PKM
Column: NIHMS59966-supplement-Table_2.xlsx-d_literature_comparison-gene_name_1
Caption: of Cbp20, we identified 184 peptide–RNA oligonucleotide cross-links, which mapped to 64 tryptic peptides (**Supplementary Table 2**)

Genes (18): PCBP3 SRSF4 HMGB1 EEF1A1 DNAJC2 MSI1 HDLBP EDF1 HMG20A DDX3X PGK1 EEF2 TIAL1 PUM2 PPIF DDX39B PABPC4 XRN1
Column: NIHMS59966-supplement-Table_3.xlsx-d_literature_comparison-gene_name_1
Caption: isolation of polyadenylated mRNA from UV-irradiated yeast cells that had incorporated 4-thio-uridine into mRNA (**Supplementary Table 3**)

Genes (37): HNRNPU HNRNPDL ELAVL1 ROR2 HNRNPR NUCLEOLIN RPL5 TIAL1 U2AF2 PTBP1 RPL34 DKC1 SRSF1 KHSRP HNRNPAB FUS SRSF6 PUF60 HNRNPD SRSF3 RBM3 HNRNPM HNRNPA3 SRSF5 HNRNPA2B1 RBM39 HNRNPCL1 HNRNPC SNRNP70 HNRNPL RPL6 SRSF9 SYNCRIP RPS2 HNRNPK RBM23 DHX15
Column: NIHMS59966-supplement-Table_1.xlsx-a_proteins-gene_name
Caption: RNA-binding motifs such as RNA recognition motifs (RRMs) and K-homology (KH) domains (Fig. 3a, **Supplementary Table 1**)

Genes (41): HNRNPR HNRNPA1L2 HNRNPU SRSF1 SRSF5 RBM3 HNRNPM HNRNPAB ELAVL1 PUF60 RBM39 HNRNPA1 PCBP2 RBM23 PCBP1 HNRNPL NUCLEOLIN HNRNPA3 HNRNPA2B1 SYNCRIP YBX2 DKC1 PTBP1 SRSF9 HNRNPD TIAL1 SNRNP70 HNRNPC KHSRP DHX15 SRSF6 ROR2 HNRNPCL1 HNRNPK YBX3 U2AF2 SRSF3 HNRNPDL FUS YBX1 PCBP3
Column: NIHMS59966-supplement-Table_1.xlsx-d_literature_comparison-gene_name
Caption: RNA-binding motifs such as RNA recognition motifs (RRMs) and K-homology (KH) domains (Fig. 3a, **Supplementary Table 1**)

Paper: PMC6485471
